Gene lists read by software from the paper's tables and supplementary files (Rummagene). Names were converted to human gene symbols, whatever the organism studied; row order is not kept.

Genes (6): BAG6 C6orf47 CLIC1 GPANK1 MSH5 PRB3
Column: 41467_2025_63770_MOESM6_ESM.xlsx-Supplementary_Fig_10b-Supplementary_Fig_10b_GST_subclusters_information

Paper: PMC12484641
